Source: Rummagene, which extracts columns of genes from supplementary tables. Genes are given as human symbols even where the study used another organism, and not in the table's order.

Genes (46): FASTKD5, LILRB5, ZNF653, PARVB, ZNF574, TMEM184B, SULT4A1, MFSD11, ASMT, SH3KBP1, RYR1, RBFOX2, DOK5, CACNG8, RDH13, TIMM29, UBOX5, AR, TCEA2, SPRY3, PGRMC1, NEXMIF, ZNF628, ADNP, BCR, AURKA, ZCCHC12, ZNF41, DYNLT3, CBLN4, ADAMTS5, TASP1, RAB3D, ZC4H2, STMN3, CELF4, SPRED3, FUT1, MIS18A, MAGED2, CATSPERG, GPRASP2, ZNF529, SPIN3, ERVK3-1, SULT2B1
Column: elife-70779-fig8-data2.xlsx-Raw_enrichment_results-Unnamed_2479
Caption: of the adjusted p-value of each term. See also Figure 8—source data 1 and **Figure 8—source data 2**  Enrichment results of the genes in the consensus module (colored ‘turquoise’)

Genes (46): GPRASP3, MBOAT7, MGAT5B, OPRL1, DNAJC5, PGRMC1, ZC3H12B, URB1, TSPAN7, DEDD2, FOXRED2, PLPPR2, SHISAL1, ECSIT, PJA1, ZNF584, KCNJ4, SLC2A11, ZFY, AURKA, NKRF, FAAH2, CAPN12, RIT2, GGN, SMARCA4, LZTS3, HEMK2, TULP2, PNPLA5, MAGEH1, PPP1R12C, ZNF382, MOCS3, RYR1, LENG9, SPHK2, CSTF1, FASTKD5, CBLN4, NDUFAF5, ARSL, MAP7D2, CCDC106, ZDHHC15, SYN1
Column: elife-70779-fig8-data2.xlsx-Raw_enrichment_results-Unnamed_2480
Caption: of the adjusted p-value of each term. See also Figure 8—source data 1 and **Figure 8—source data 2**  Enrichment results of the genes in the consensus module (colored ‘turquoise’)

Genes (45): SPRED3, DBP, USP51, MAGEE2, ARSF, SEPTIN6, ZNF567, TCP10L, EPN1, LOC102724594, ELAVL3, ELK1, SYT4, CAPN12, STEEP1, MACROD2, ARHGEF9, EIF1AX, LENG9, CACNG2, DDRGK1, CSTF1, AURKA, ZNF512B, RTL6, DDX3Y, BEX1, HNRNPL, ZNF441, NLRP2, SPC24, CABIN1, ZNF526, RWDD2B, TK1, FAM209B, AR, JOSD1, PNPLA3, SYT5, ZNF132, KCNG1, DHDH, ATP6AP2, NALF2
Column: elife-70779-fig8-data2.xlsx-Raw_enrichment_results-Unnamed_2481
Caption: of the adjusted p-value of each term. See also Figure 8—source data 1 and **Figure 8—source data 2**  Enrichment results of the genes in the consensus module (colored ‘turquoise’)

Genes (44): UPB1, MAGEE1, GP6, TCEAL1, ZNF829, ZNF324B, PPP6R1, UPF3B, FLRT3, RAE1, NUP50, DNAL4, ATP9A, KLHL34, PVALB, DLG3, HNRNPL, UBQLN2, CSTF1, DNAAF9, PJA1, CASK, NKRF, ZNF878, CCT8, SETBP1, PGS1, GSK3A, NLGN4X, ZNF630, CAPN12, ZSCAN5B, ZNF653, LHB, SAMD10, AMER1, NLRP2, RAB3D, RINL, RBM11, UTY, CA11, SAMM50, SYNJ1
Column: elife-70779-fig8-data2.xlsx-Raw_enrichment_results-Unnamed_2482
Caption: of the adjusted p-value of each term. See also Figure 8—source data 1 and **Figure 8—source data 2**  Enrichment results of the genes in the consensus module (colored ‘turquoise’)

Genes (42): FAM209B, FTSJ1, ECSIT, RDH13, GRIK1, SIRAL2, SPIN3, PARVB, SGSM1, MBTPS2, TIMP2, TCEA2, STS, NRIP1, RINL, ATRX, BRSK1, FUT1, KRABD4, RNF113A, ZNF563, ZSCAN5A, NPTXR, ZMYM3, ZFP64, ATRN, LIN7B, PCSK2, PLPPR2, NALF2, IFNAR1, ZNF585A, CIC, PMEPA1, ASB12, HNRNPL, FBXO27, KCTD17, ARK2N, TMSB4Y, ZNF324, SEPTIN6
Column: elife-70779-fig8-data2.xlsx-Raw_enrichment_results-Unnamed_2483
Caption: of the adjusted p-value of each term. See also Figure 8—source data 1 and **Figure 8—source data 2**  Enrichment results of the genes in the consensus module (colored ‘turquoise’)

Genes (43): TMEM255A, NLGN4Y, CANT1, CBX6, GTSE1, ZNF667, RAB9B, C19orf73, ZNF441, TULP2, ELAVL3, RAE1, PGK1, IL11, UPF3B, BFSP1, SLC9A7, OPRL1, ACOT9, SHISAL1, ARK2C, DNAJC28, DHPS, TIAM1, DLG3, CYP24A1, FBXO27, NONO, RINL, ZBTB45, RAB22A, GRK3, ADISSP, PORCN, ZXDB, SSTR3, ZC4H2, PAFAH1B3, LRFN1, SHROOM2, EPS8L1, ZNF875, USP25
Column: elife-70779-fig8-data2.xlsx-Raw_enrichment_results-Unnamed_2484
Caption: of the adjusted p-value of each term. See also Figure 8—source data 1 and **Figure 8—source data 2**  Enrichment results of the genes in the consensus module (colored ‘turquoise’)

Genes (43): VAPB, FBXO27, ZNF69, ZFP28, KDM5D, ZCCHC18, CDK16, ZC3H12B, RPS6KA6, ZNF653, CBX7, ZCCHC3, C1GALT1C1, PPFIA3, LRFN1, HCCS, ST8SIA5, HUNK, PMEPA1, EIF2S3, FBXW9, UBE2S, PRR19, SEZ6L, RBFOX3, DHDH, CDC25B, EBP, RHOXF1, LOC102724200, DOK5, ELFN2, GART, CHODL, RTL6, POLR3F, ARHGEF9, NONO, TIMM50, NHSL2, PPP1R12C, ZNF569, CERK
Column: elife-70779-fig8-data2.xlsx-Raw_enrichment_results-Unnamed_2485
Caption: of the adjusted p-value of each term. See also Figure 8—source data 1 and **Figure 8—source data 2**  Enrichment results of the genes in the consensus module (colored ‘turquoise’)

Genes (42): AMER1, LOC102724594, RADX, AP5S1, SLC5A3, LRFN1, RTL5, ECSIT, CBX8, NUP50, ZNF878, ZNF628, MSL3, ZNF470, TMEM255A, TIMM50, MIS18A, PDXP, NCAM2, TBC1D25, GNAS, SELENOV, ASPHD2, CBLN4, SYT5, ZNF570, TAFA5, TNPO2, GRIA3, LHB, USP11, RAB22A, TMEM145, AR, NRSN2, PDK3, NHSL2, SYNGR1, SLC17A7, HDX, HDHD2, SEC23B
Column: elife-70779-fig8-data2.xlsx-Raw_enrichment_results-Unnamed_2486
Caption: of the adjusted p-value of each term. See also Figure 8—source data 1 and **Figure 8—source data 2**  Enrichment results of the genes in the consensus module (colored ‘turquoise’)

Genes (43): PRMT1, SYN1, GALR3, AURKA, ZC4H2, TRIB3, CBX4, EID2B, ALG12, SYNJ1, C1GALT1C1, MGAT3, TAB3, SIRAL2, WDR13, ZNF563, PANK2, RTL5, EDN3, TIMM50, CTIF, TBC1D8B, CCDC106, MEGF8, SLC24A3, ZNF793, SELENOV, APP, KCNE2, ZNF711, LIN7B, FRMPD4, PPP6R1, SCAF1, DOP1B, RBM11, CITED1, XIAP, PJA1, ZNF441, HPS4, SMIM17, RTBDN
Column: elife-70779-fig8-data2.xlsx-Raw_enrichment_results-Unnamed_2487
Caption: of the adjusted p-value of each term. See also Figure 8—source data 1 and **Figure 8—source data 2**  Enrichment results of the genes in the consensus module (colored ‘turquoise’)

Genes (42): DYRK1B, PRPS2, ELK1, LSM14B, ANKRD54, EPN1, DHPS, GRIA3, NRIP1, CHM, MOV10L1, ADAMTS5, MAST1, CHAF1B, MN1, MIEF1, AR, CSNK2A1, IFNAR1, TSC22D3, PRMT1, TBC1D16, CPT1C, NALF2, ZNF69, ZNF540, CSTF1, DYM, PCSK1N, CNFN, BRSK1, EID2B, TENM1, ZNF835, NAA20, LANCL3, GTSE1, PABPC1L2B, SELENOV, C19orf73, RNF24, CITED1
Column: elife-70779-fig8-data2.xlsx-Raw_enrichment_results-Unnamed_2488
Caption: of the adjusted p-value of each term. See also Figure 8—source data 1 and **Figure 8—source data 2**  Enrichment results of the genes in the consensus module (colored ‘turquoise’)

Genes (42): DLG3, SRXN1, ADRA1D, PPFIA3, USP25, LIPG, CFAP61, HEMK2, PJA1, ZSCAN5A, SGSH, AP2A1, DNAJC28, ZNF878, XIAP, PABPC1L2B, ZNF630, SIM2, SIPA1L3, GLRA2, PHLDB3, FARSA, ACSL4, CERK, PPP6R2, DCAF12L2, NAP1L3, PEG3, EIF3L, PSMC4, RAE1, IL11, CPT1C, PITPNB, SLC35A2, PABPC1L2A, SS18L1, DYRK1B, CACNA1I, EID2B, FBXW9, XK
Column: elife-70779-fig8-data2.xlsx-Raw_enrichment_results-Unnamed_2489
Caption: of the adjusted p-value of each term. See also Figure 8—source data 1 and **Figure 8—source data 2**  Enrichment results of the genes in the consensus module (colored ‘turquoise’)

Genes (42): SLC26A11, UBE2S, DPF1, PMEPA1, ZNF749, AP1S2, ZNF546, SLC17A7, SBF1, SLC16A8, SMARCA1, DCAF12L2, PABPC1L2A, PSMC4, DYNLT3, TNPO2, CHODL, RWDD2B, CHIC1, HLCS, SCRT2, NONO, XBP1, HRH3, INSM1, AP2A1, CALR, ZNF563, ZNF582, MYO5B, SLC25A17, NALF2, FAM133A, PIM2, FTSJ1, ZNF473, PRNP, ZNF575, GART, RTL9, TBC1D22A, DYRK1B
Column: elife-70779-fig8-data2.xlsx-Raw_enrichment_results-Unnamed_2490
Caption: of the adjusted p-value of each term. See also Figure 8—source data 1 and **Figure 8—source data 2**  Enrichment results of the genes in the consensus module (colored ‘turquoise’)

Genes (44): DIAPH2, XRCC1, ZNF772, SPINT2, RTL5, RAD23A, ST13, SYAP1, SLC23A2, TAFA5, SHANK3, SCAF1, ZNF546, PAK3, PORCN, KCNC3, RAB22A, CABLES2, CCT8, KREMEN1, ZNF780B, CDS2, RTBDN, SMARCA1, TTC3, DLG3, ZNF667, SYTL5, PSMC4, UTP14A, ENDOV, FAM110A, MBD1, BAIAP2L2, NCAM2, CHIC1, OTUD5, ZNF628, PCP4, SLC16A2, NAPB, ATF5, SLC5A3, DHPS
Column: elife-70779-fig8-data2.xlsx-Raw_enrichment_results-Unnamed_2491
Caption: of the adjusted p-value of each term. See also Figure 8—source data 1 and **Figure 8—source data 2**  Enrichment results of the genes in the consensus module (colored ‘turquoise’)

Genes (44): TSPAN7, NACC1, EBP, TMEM184B, RANGAP1, NPTX1, DYRK1A, RSPO4, GARIN5A, SLC16A2, ZNF549, FBXW9, ZNF473, CHGB, RBBP7, ALG12, RLIM, ZMYM3, ZNF780A, PRDM15, MAST1, VAPB, APP, CDS2, KCNE2, SYNDIG1, CCDC106, PRMT1, ACR, SKA1, ZNF780B, PCDH19, GID8, ZNF546, SLC25A14, GRIK1, TRPC5, CITED1, ZFP28, IRGQ, OCRL, KCND1, CATSPERG, RASL10A
Column: elife-70779-fig8-data2.xlsx-Raw_enrichment_results-Unnamed_2492
Caption: of the adjusted p-value of each term. See also Figure 8—source data 1 and **Figure 8—source data 2**  Enrichment results of the genes in the consensus module (colored ‘turquoise’)

Genes (44): PABPC1L2B, AP1B1, CSTF2, ATP6AP2, CHGB, TRMT6, ZNF780B, ARHGAP36, DCC, ZNF470, GNAS, CACNA1A, NEXMIF, ZC3H7B, CHAF1B, PLCXD1, KCNC3, CHRNA4, GRIPAP1, MOV10L1, ZNF416, APMAP, GGN, HTR2C, EPN1, ZNF780A, TNPO2, TMEM74B, ASPDH, TBC1D25, KCNJ4, FARSA, LYPD5, TFF3, RLIM, ADAMTS5, CPT1C, REPS2, TIAM1, KCNJ6, XPNPEP2, RPTOR, NONO, MAP3K10
Column: elife-70779-fig8-data2.xlsx-Raw_enrichment_results-Unnamed_2493
Caption: of the adjusted p-value of each term. See also Figure 8—source data 1 and **Figure 8—source data 2**  Enrichment results of the genes in the consensus module (colored ‘turquoise’)

Genes (44): SLC37A1, STK26, EDN3, PABPC1L2A, NEFH, TFE3, PANX2, CALR, UTP14A, IGSF5, NEXMIF, SPRED3, MBD2, CASK, NHS, TEF, BAIAP2, JOSD1, LRRN4, C20orf202, SIM2, ENTPD6, ASMTL, KCNQ2, MAP3K10, GARIN5A, HEMK2, AP2A1, KLHL13, SMIM17, LRRC4B, TRMT2B, ZNF222, ZSCAN5B, TTC9B, MAGEE1, NHSL2, WDR13, HUNK, ZSWIM4, ZNF780A, RTBDN, ZIK1, TRMT6
Column: elife-70779-fig8-data2.xlsx-Raw_enrichment_results-Unnamed_2494
Caption: of the adjusted p-value of each term. See also Figure 8—source data 1 and **Figure 8—source data 2**  Enrichment results of the genes in the consensus module (colored ‘turquoise’)

Genes (43): ZNF235, WDR44, MAP3K10, SLC25A14, EEF1A2, SLC35A2, RYR1, SHANK1, PYGB, CCDC120, RAB27B, MAST1, LSM14B, TMEM35A, MIS18A, TTC9B, PVALEF, ZSCAN5A, PCP4, ATF5, DENND6B, ZNF530, SCML2, PKNOX1, RAD23A, CCNP, MAGEE1, RWDD2B, SNPH, HS6ST2, BMP2, CSDC2, ASMT, NAP1L2, ZNF835, THOC5, HLCS, ASPDH, RTL5, PALM3, SLC9A7, ATRX, DNAL4
Column: elife-70779-fig8-data2.xlsx-Raw_enrichment_results-Unnamed_2495
Caption: of the adjusted p-value of each term. See also Figure 8—source data 1 and **Figure 8—source data 2**  Enrichment results of the genes in the consensus module (colored ‘turquoise’)

Genes (44): DYRK1A, ZNF582, ZNF134, DESI1, WDR45, KLK5, FKBP1A, STMN3, CAPN12, GINS1, PPP6R2, CDKL5, ARSL, WDR7, LRRC4B, TMX4, TTC9B, PEG3, CCT8, PRKACA, ARHGAP36, PGK1, URB1, ZCCHC12, NIPSNAP1, DRP2, CHIC1, FARSA, NPTXR, U2AF1, ZNF473, CCNP, PRDM15, FSCN2, GPC3, NACC1, CDK16, ATRX, CITED1, PLD3, SS18L1, PIM2, ZNF233, PLCB1
Column: elife-70779-fig8-data2.xlsx-Raw_enrichment_results-Unnamed_2496
Caption: of the adjusted p-value of each term. See also Figure 8—source data 1 and **Figure 8—source data 2**  Enrichment results of the genes in the consensus module (colored ‘turquoise’)

Genes (43): OTUD5, KLK7, PDHA1, ARSF, SBF1, KCNJ6, STK26, MEI1, NANP, PGRMC1, MAGIX, GRIK1, CCNP, NF2, SYT3, ARHGDIA, SYNJ1, ST8SIA3, ZNF304, USP11, PLCB1, RRP1B, DNAJC5, CALR, ZNF285, ZNF667, TFF3, ADGRL1, TIMM8A, KCNC3, ZNF551, IER2, CBX6, PLD3, SIRPB1, RLIM, PLCB4, RPS6KA6, PABPC1L2B, HRH3, HNRNPL, HIPK4, HPRT1
Column: elife-70779-fig8-data2.xlsx-Raw_enrichment_results-Unnamed_2497
Caption: of the adjusted p-value of each term. See also Figure 8—source data 1 and **Figure 8—source data 2**  Enrichment results of the genes in the consensus module (colored ‘turquoise’)

Genes (45): HDX, CACNA1F, GLA, MAFG, RINL, CBX7, PABIR2, STEEP1, PDXK, MCTS2, STS, PAK5, SHANK1, ZFP28, ZNF41, NEDD4L, ZNF749, HIPK4, CABLES2, KLK10, RAD23A, TIAM1, PABPC1L2A, PCP4, IFNAR1, TCEA2, SREBF2, CACNA1A, PLD3, APOOL, PLCB4, SH3KBP1, MAPK8IP2, ZNF229, HS6ST2, ZDHHC15, CABP7, SLC1A6, GARIN5A, SLC37A1, GRIPAP1, SPTBN4, ZNF512B, SIRPA, ZNF154
Column: elife-70779-fig8-data2.xlsx-Raw_enrichment_results-Unnamed_2498
Caption: of the adjusted p-value of each term. See also Figure 8—source data 1 and **Figure 8—source data 2**  Enrichment results of the genes in the consensus module (colored ‘turquoise’)

Genes (45): PRDM15, TPX2, VN1R1, SHROOM2, MAGEE1, FBXO27, VSIG10L, GID8, LAMP5, SPTBN4, SYNGR1, ANKEF1, ZNF671, ARMCX1, ZNF180, CHIC1, RTL8B, TFE3, AKAP8, HIPK4, CCDC157, NKRF, KLK7, SHANK3, ZSWIM4, HUNK, GRP, DNAJC28, OPRL1, MAP7D2, NACC1, GPC3, PDYN, PPP1R3F, ZNF470, WDR4, APOOL, TNFRSF13C, LTBP4, ASPDH, MYADML2, ZNF711, GATD3, SAMD10, SYN1
Column: elife-70779-fig8-data2.xlsx-Raw_enrichment_results-Unnamed_2499
Caption: of the adjusted p-value of each term. See also Figure 8—source data 1 and **Figure 8—source data 2**  Enrichment results of the genes in the consensus module (colored ‘turquoise’)

Genes (45): NOTUM, SNAP25, GART, ARMCX3, LOC102724200, SMIM17, PKNOX1, RTL8C, NUMBL, CCDC120, USP27X, ATRX, CLCN4, MIS18A, LRRC4B, EIF1AX, SLC16A2, PVR, SEPTIN6, PAK5, STK35, PALM3, PLCXD1, SMIM45, MGAT3, ZNF772, CHRNA4, TCEA2, AIRE, ZNF711, SPTBN4, ELK1, XKR7, LRFN1, CHM, RNF152, RNF215, ZNF587B, HAS1, IER2, LTBP4, KLK10, HPRT1, TFF3, WIZ
Column: elife-70779-fig8-data2.xlsx-Raw_enrichment_results-Unnamed_2500
Caption: of the adjusted p-value of each term. See also Figure 8—source data 1 and **Figure 8—source data 2**  Enrichment results of the genes in the consensus module (colored ‘turquoise’)

Genes (45): NEXMIF, ARMCX2, IGLON5, KCNQ2, TIMM50, CACNA1A, SEC14L4, ASMTL, PABIR2, PRKACA, CLCN5, ZNF549, ZNF814, RAC3, ZNF649, CHM, ZNF835, CFAP410, SLC37A1, DIAPH2, HCCS, SLC5A3, EGLN2, TM9SF4, OPRL1, LTBP4, CNKSR2, AP1M1, ANKEF1, UPF3B, U2AF1, SEPTIN3, URB1, TMC2, WDR45, SYT3, BTBD3, SMIM10L2B, NUMBL, MIEF1, LOC102724594, RELCH, TOMM40, PGK1, ZNF630
Column: elife-70779-fig8-data2.xlsx-Raw_enrichment_results-Unnamed_2501
Caption: of the adjusted p-value of each term. See also Figure 8—source data 1 and **Figure 8—source data 2**  Enrichment results of the genes in the consensus module (colored ‘turquoise’)

Genes (44): TRPM2, SMIM10L2A, CYP2A6, NUMBL, PKNOX1, NAP1L3, ZSWIM4, CHAF1B, SYNJ1, RPS6KA6, NUDT10, ZDHHC15, PCDH19, ZNF416, PEG3, TNFRSF11A, HAS1, TCF20, KIF3B, SNAP25, ZNF615, RBM11, CLPTM1, SEC14L6, ADGRL1, STS, EBP, RRP1B, ZSCAN1, MAGIX, MSL3, SHANK1, RHOXF1, RTL8B, TASP1, KLHL34, NOP56, EEF1A2, SELENOV, DUS1L, EGLN2, CACNA1I, LOC102724200, EPS15L1
Column: elife-70779-fig8-data2.xlsx-Raw_enrichment_results-Unnamed_2502
Caption: of the adjusted p-value of each term. See also Figure 8—source data 1 and **Figure 8—source data 2**  Enrichment results of the genes in the consensus module (colored ‘turquoise’)

Genes (46): ZIK1, FRMPD4, ZNF649, CYP2A7, U2AF1, HDX, ZNF749, SLC1A6, STMN3, MAGEE1, DYRK1B, ZCCHC2, BEX5, IFNAR1, ISM1, CYP2A6, SIM2, PDXK, ADSL, RRP7A, SUMO3, LOC102724594, TMEM255A, NDUFAF5, SLC35E4, TIMM8A, WDR13, ZSCAN18, SYP, RTL8C, FASN, EGLN2, ZNF304, PPP2R1A, SLC35E1, DNMT3B, NUDT11, PALM3, PTPRA, SLC9A6, FAM133A, GEMIN7, KLK7, SHROOM2, MBTPS2, NRIP1
Column: elife-70779-fig8-data2.xlsx-Raw_enrichment_results-Unnamed_2503
Caption: of the adjusted p-value of each term. See also Figure 8—source data 1 and **Figure 8—source data 2**  Enrichment results of the genes in the consensus module (colored ‘turquoise’)

Genes (45): KLK10, NECAB3, RBM11, NRIP1, ATRX, FLRT3, CDH7, APOOL, PTCHD1, RRP1B, TASP1, PPP1R37, AKAP8, SLX9, ARMCX5, B9D2, CSNK1D, PACSIN2, GATD3, DNAJC28, PCSK1N, HLCS, ZNF749, ZNF780B, ZNF610, DNAJC5, CACNA1F, GLA, USP25, MED26, SMIM10L2B, MCHR1, MSL3, MAGED1, ZNF530, C1GALT1C1, GNRH2, FGF13, PRKACA, OSBP2, PRPS2, ZNF615, ZNF329, ZNF772, DIAPH2
Column: elife-70779-fig8-data2.xlsx-Raw_enrichment_results-Unnamed_2504
Caption: of the adjusted p-value of each term. See also Figure 8—source data 1 and **Figure 8—source data 2**  Enrichment results of the genes in the consensus module (colored ‘turquoise’)

Genes (45): ZNF544, TMX3, USP25, GRIA3, IGLON5, TTLL1, ATP1A3, WIZ, MAGED4B, SLC35A2, SMIM10L2A, GPRASP1, ARMCX1, ZNF549, SLC25A17, PPP1R3F, MAP1LC3A, ADGRL1, ZNF711, VN1R1, ZNF780A, TMEM38A, DYRK1A, NDUFAF5, ACOT9, PCDH19, NRIP1, GART, AIRE, FRMPD4, ZNF134, ADARB1, AVP, PDXK, PPP2R1A, DRG1, MCF2, TRAPPC2, CHODL, ZNF528, PGK1, FOXK2, PCSK2, ZNF512B, NKPD1
Column: elife-70779-fig8-data2.xlsx-Raw_enrichment_results-Unnamed_2505
Caption: of the adjusted p-value of each term. See also Figure 8—source data 1 and **Figure 8—source data 2**  Enrichment results of the genes in the consensus module (colored ‘turquoise’)

Genes (46): MMP24OS, SLC1A6, RPS6KA6, ERVK3-1, ARMCX3, PCBP3, AP1M1, SLC9A6, BFSP1, ZNF551, LDOC1, GATD3, PRPS2, ZNF610, CSTF2, PIM2, ZNF574, CFAP410, MCAT, FAM156A, ZNF468, GLRA2, SIN3B, GRIK5, DOK6, RAB40B, EIF2S3, PCP4, ZNF416, ZNF772, ST13, UBOX5, USP25, CHM, SLC5A3, CHODL, BLOC1S3, SAMD10, HAS1, NCAM2, CLCN5, EIF4ENIF1, XIAP, GPRASP2, MAP3K10, MACROD2
Column: elife-70779-fig8-data2.xlsx-Raw_enrichment_results-Unnamed_2506
Caption: of the adjusted p-value of each term. See also Figure 8—source data 1 and **Figure 8—source data 2**  Enrichment results of the genes in the consensus module (colored ‘turquoise’)

Genes (46): NCAM2, ZNF584, FASTKD5, KAT14, OTUD5, ZNF711, PISD, APP, DNAJB7, GPRASP3, ZNF574, NUDT10, COL6A1, ARMCX2, MAGEC3, TCEA2, TTLL12, PDK3, FHL1, TRAPPC2, TBCD, CHODL, DEDD2, CLTRN, OCEL1, KCNE2, ZNF154, GPR173, DCAF12L2, TRPM2, MMP24, EPS15L1, TTC9B, CD226, AKAP8, ZNF649, NAP1L3, AIRE, EXOC3L2, ZNF845, ZNF528, ZIK1, ZNF549, FLRT3, TRMT2B, PRDM15
Column: elife-70779-fig8-data2.xlsx-Raw_enrichment_results-Unnamed_2507
Caption: of the adjusted p-value of each term. See also Figure 8—source data 1 and **Figure 8—source data 2**  Enrichment results of the genes in the consensus module (colored ‘turquoise’)

Genes (44): ZNF530, QTGAL, GLRA2, WIZ, FGF13, UQCC1, MYADM, RTTN, AP1S2, POLR3F, ZNF671, DIAPH2, ZNF416, TRPM2, SLC35E1, BABAM1, ZNF534, CHM, DRP2, FTCD, SMARCA1, LANCL3, BEX1, ZNF615, L3MBTL2, KCND1, SLC37A1, CCNP, PRR14L, LZTS3, ZNF324B, DEDD2, NCAM2, NUDT11, ZNF526, PCSK2, SLITRK4, ADAMTS5, SUMO3, MPPED1, OPRL1, CHAF1B, TSPYL2, MARK4
Column: elife-70779-fig8-data2.xlsx-Raw_enrichment_results-Unnamed_2508
Caption: of the adjusted p-value of each term. See also Figure 8—source data 1 and **Figure 8—source data 2**  Enrichment results of the genes in the consensus module (colored ‘turquoise’)

Genes (45): ZNF526, ZNF324, PPP2R1A, DEPDC5, ZNF134, LOC102724200, CLUL1, CBLN2, GRIPAP1, AFF2, DIAPH2, ZNF587B, PLD3, ERCC2, DDA1, RBBP9, HEMK2, ZNF28, SUMO3, SPAG4, DDRGK1, PCNT, GSK3A, BEX5, AP1M1, SYAP1, GSPT2, MCF2, PRKCG, MED26, ZIK1, AP1S2, WDR4, FGD1, OCRL, BFSP1, SIM2, TIMM8A, PCDH19, XK, RANGAP1, TCEAL1, APP, SLX9, SULT4A1
Column: elife-70779-fig8-data2.xlsx-Raw_enrichment_results-Unnamed_2509
Caption: of the adjusted p-value of each term. See also Figure 8—source data 1 and **Figure 8—source data 2**  Enrichment results of the genes in the consensus module (colored ‘turquoise’)

Genes (45): ZNF610, ZNF468, IDS, RWDD2B, MAGED2, YWHAH, REPS2, CIC, TMSB15A, HLCS, ZNF530, SYAP1, IL17RA, LDOC1, PNPLA5, ADAMTS5, KAT14, TFE3, ADARB1, GTPBP3, ZC3H7B, EPS15L1, SLX9, MAGED1, RBM12, GSK3A, GLA, NETO1, CACNG8, CSTF2, PCDH19, ZBTB45, DYNLT3, HIPK4, SEC23B, SLC25A14, POLR1G, ADCYAP1, LOC102724594, PKNOX1, CCT8, TMEM38A, ZNF814, ZNF551, DNAAF9
Column: elife-70779-fig8-data2.xlsx-Raw_enrichment_results-Unnamed_2510
Caption: of the adjusted p-value of each term. See also Figure 8—source data 1 and **Figure 8—source data 2**  Enrichment results of the genes in the consensus module (colored ‘turquoise’)

Genes (45): ZSCAN1, CIC, TRMT2B, NAA20, ZNF134, PNPLA3, UNC13A, MAGED4B, U2AF1, PCBP3, DYRK1A, RAB9B, TSPAN7, RFPL2, FOSB, RBM11, RBBP7, GPRASP1, MAGEC3, TMEM185A, CCDC120, CCT8, ZNF528, SPTBN4, SIN3B, HEMK2, ZNF407, NHS, ARHGAP36, PAFAH1B3, ZCCHC3, POLR3F, GRIK1, ZNF154, TMEM121B, TRO, LPIN2, EPB41L1, ARMCX1, MBOAT7, ZNF845, ATRN, ADARB1, SLC35E1, TEF
Column: elife-70779-fig8-data2.xlsx-Raw_enrichment_results-Unnamed_2511
Caption: of the adjusted p-value of each term. See also Figure 8—source data 1 and **Figure 8—source data 2**  Enrichment results of the genes in the consensus module (colored ‘turquoise’)

Genes (46): MED26, FAM156A, MYADM, LILRB5, ZSCAN18, ZNF28, STK26, ZNF551, NRIP1, SLITRK4, RAI2, COL6A1, TMEM35A, PRR19, RWDD2B, PAFAH1B3, CSDC2, TIMM8A, SAMM50, PTGR3, SEC23B, TIAM1, MAP1S, MAGIX, KCNJ6, ZNF671, RTN2, PCBP3, ATP6AP2, GPRASP2, LTBP4, MAGEH1, CRNKL1, OCEL1, DLGAP1, PEX26, SYN3, ADISSP, REPS2, ZCCHC18, DLGAP4, RRP1B, HSFX1, GRIK1, ARMCX3, NRSN2
Column: elife-70779-fig8-data2.xlsx-Raw_enrichment_results-Unnamed_2512
Caption: of the adjusted p-value of each term. See also Figure 8—source data 1 and **Figure 8—source data 2**  Enrichment results of the genes in the consensus module (colored ‘turquoise’)

Genes (46): USP51, SHISAL1, TIAM1, AKAIN1, IGSF5, INSM1, HUNK, USP25, CDC25B, LARGE1, TSPYL2, TUBA8, PRKCG, ZNF814, COL6A1, NUMBL, SLC24A3, PRR19, ZNF329, TRIB3, MEI1, SYP, PWWP3B, BABAM1, NDRG3, GLA, HS6ST2, ARMCX2, ZNF154, GPRASP3, ZNF468, SCML2, GRIK1, AFF2, CASK, NHS, PDXK, TMEM145, MAMLD1, TIMM8A, SPATC1L, OPA3, INSL3, TMEM38A, GALR1, LENG9
Column: elife-70779-fig8-data2.xlsx-Raw_enrichment_results-Unnamed_2513
Caption: of the adjusted p-value of each term. See also Figure 8—source data 1 and **Figure 8—source data 2**  Enrichment results of the genes in the consensus module (colored ‘turquoise’)

Genes (44): EGLN2, TOM1, ARMCX1, FGD1, ABHD8, ZNF671, BEX1, TIAM1, TMEM191B, NAPB, NLRP2, HUNK, SIN3B, PCNT, RADX, MEGF8, CACNG7, KRABD4, FTCD, CDKL5, RAI2, KCNG2, MIS18A, EPB41L3, DSN1, QPCTL, ZSCAN1, UBQLN2, IDS, CHODL, GPC3, ZNF544, RTL6, GATD3, TMEM145, CACNA1F, CD99L2, SREBF2, CSNK2A1, PCP4, ZNF845, NAA20, AP5S1, KCNN1
Column: elife-70779-fig8-data2.xlsx-Raw_enrichment_results-Unnamed_2514
Caption: of the adjusted p-value of each term. See also Figure 8—source data 1 and **Figure 8—source data 2**  Enrichment results of the genes in the consensus module (colored ‘turquoise’)

Genes (45): MIS18A, CACNG8, DGCR2, IL17RA, SRC, PPP1R3F, SPIN2B, TRO, AIRE, SLC66A2, DDA1, DMWD, PCNT, NCAM2, RNF128, CYP2A6, PANK2, HPRT1, SYNDIG1, MAST3, TMEM200C, TMEM185A, RS1, ZSCAN18, URB1, NUP50, BEX5, CNFN, HUNK, ERVK3-1, CFAP61, MEGF8, OCEL1, ARMCX3, RASD2, ZSCAN1, TCEAL1, TNFRSF13C, MYADM, SRXN1, SCML2, GP6, PRRG3, PRDM15, SLC9A7
Column: elife-70779-fig8-data2.xlsx-Raw_enrichment_results-Unnamed_2515
Caption: of the adjusted p-value of each term. See also Figure 8—source data 1 and **Figure 8—source data 2**  Enrichment results of the genes in the consensus module (colored ‘turquoise’)

Genes (44): RDH13, GABRQ, TBC1D8B, RNF24, TMSB15A, ARMCX2, ARHGAP28, PIK3R2, CFAP410, BLCAP, ZSCAN18, MAGEH1, CNFN, INSM1, ARHGEF9, PHLDB3, SIRAL2, BABAM1, TFF3, CYP2A7, APMAP, FOXRED2, IL17RA, PEX26, CLTCL1, PABIR2, SCRT2, CDK16, RBFA, PPEF1, PRKCG, GTPBP3, SMIM45, USP27X, MYPOP, MBOAT7, ZNF329, ZSCAN22, CDKL5, MIS18A, TCP10L, URB1, APP, MAMLD1
Column: elife-70779-fig8-data2.xlsx-Raw_enrichment_results-Unnamed_2516
Caption: of the adjusted p-value of each term. See also Figure 8—source data 1 and **Figure 8—source data 2**  Enrichment results of the genes in the consensus module (colored ‘turquoise’)

Genes (44): ZNF584, URB1, PTPRM, NNAT, TCP10L, UNC13A, TMEM121B, BEX5, TUBA8, ABHD8, PHLDB3, SLC37A1, AMER1, CD99L2, RAB3A, RAB9B, SEPTIN5, ADRA1D, SYNJ1, ZNF329, ZNF575, FAM110A, RTL8B, B9D2, CACNG2, ENTPD6, ADAMTS5, NAPB, SUMO3, GTSE1, PRPS1, CACNG7, LILRB5, NSDHL, NOVA2, PDHA1, ARMCX5, USP11, ZNF544, ADNP2, USP51, SEPTIN3, EPS8L1, CLCN5
Column: elife-70779-fig8-data2.xlsx-Raw_enrichment_results-Unnamed_2517
Caption: of the adjusted p-value of each term. See also Figure 8—source data 1 and **Figure 8—source data 2**  Enrichment results of the genes in the consensus module (colored ‘turquoise’)

Genes (44): PRRG3, PNMA3, ZNF575, SLX9, NUDT10, TCF20, IFNAR1, ZCCHC18, RSPO4, TSC22D3, TMEM191B, TMSB15A, PPP5C, ZNF41, ZC4H2, CERK, PYGB, SH3KBP1, HEMK2, DNAJC28, LENG9, RAB12, RTL8C, MAP1S, UBQLN2, ZNF132, VSTM2L, SYNJ1, C2CD4C, PPP1R12C, XRCC1, PVALB, ATP1A3, PDE4C, PEX26, SYNDIG1, ZNF544, PRNP, WDR4, GNB1L, GPRASP1, DDA1, ERVK3-1, CACNG8
Column: elife-70779-fig8-data2.xlsx-Raw_enrichment_results-Unnamed_2518
Caption: of the adjusted p-value of each term. See also Figure 8—source data 1 and **Figure 8—source data 2**  Enrichment results of the genes in the consensus module (colored ‘turquoise’)

Genes (45): DNAJC28, SYT5, ADARB1, ERVK3-1, SLC23A2, MBOAT7, GRIK5, PNMA8A, TTI1, SMIM10L2B, RTL10, GPRASP1, MCTS2, ZSCAN22, SHC2, GPRASP2, ARMCX5, TBC1D22A, GABRQ, MAP7D2, INSL3, ACSL4, ZNF324B, RRP7A, IFNAR1, XRCC1, SSBP4, APMAP, TUBA8, RWDD2B, PNMA6A, IRGQ, SPIN3, SYN1, NLRP2, RNF128, DGCR6, PJA1, PKNOX1, MTCL1, SLC5A3, NUDT11, KCTD17, GTPBP3, TMEM74B
Column: elife-70779-fig8-data2.xlsx-Raw_enrichment_results-Unnamed_2519
Caption: of the adjusted p-value of each term. See also Figure 8—source data 1 and **Figure 8—source data 2**  Enrichment results of the genes in the consensus module (colored ‘turquoise’)

Genes (45): DGCR2, GPRASP3, KCNN4, ARVCF, ZNF584, KCNN1, IRGQ, UNC13A, SMIM10L2A, KCNE2, NSDHL, EIF1AX, RALBP1, CCT8, GPRASP2, NALF2, MADCAM1, RTL9, BRSK1, GP6, ZNF574, TMEM191B, TPX2, PNMA6F, PCBP3, ELK1, TMPRSS6, LENG9, TAFA5, GART, PACSIN2, GPRASP1, PNMA8B, ENTPD6, U2AF1, CDS2, SLC32A1, DNAJC28, ZNF324, TBC1D8B, ZSCAN22, GSPT2, SNPH, SPIN2B, ELL
Column: elife-70779-fig8-data2.xlsx-Raw_enrichment_results-Unnamed_2520
Caption: of the adjusted p-value of each term. See also Figure 8—source data 1 and **Figure 8—source data 2**  Enrichment results of the genes in the consensus module (colored ‘turquoise’)

Genes (46): BEX1, RRP1B, MAGED1, GRIK1, IL11, TANGO2, KCNN4, ZBTB45, ZFP92, CHGB, RPS6KA3, TTLL1, TM9SF4, ZXDB, MAP1S, DGCR6, ELFN2, SLC5A3, RDH13, CLTCL1, GPRASP3, ZNF132, GPRASP2, DOP1B, HCN2, PYGB, FRMPD3, PNMA3, ZNF630, PAK3, ACTR5, VAPA, COL6A1, SLC9A6, ALG12, GART, ZNF584, NLRP2, FKBP1A, MAST3, REX1BD, CALM3, CNKSR2, DEDD2, LYPD5, DLG3
Column: elife-70779-fig8-data2.xlsx-Raw_enrichment_results-Unnamed_2521
Caption: of the adjusted p-value of each term. See also Figure 8—source data 1 and **Figure 8—source data 2**  Enrichment results of the genes in the consensus module (colored ‘turquoise’)

Genes (46): RTN4R, SLC5A3, ZCCHC3, PDXP, ARHGEF9, MOV10L1, ZNF324B, UBE2S, KLHL34, KIF3B, PDXK, BEX1, KLHL26, KCNE2, LYPD5, SEPTIN5, GINS1, PDZD4, INSL3, POLRMT, ZNF132, DACT3, PNMA6A, NAPG, SIRPB1, PPP1R16B, CNKSR2, NONO, TIAM1, SPATC1L, MCAT, ZNF526, PIK3R2, TCEAL1, PRPS1, TRPC5, CHAF1B, DGCR2, PPP1R12C, GPRASP3, MAGED4B, ZNF222, FGF13, TRMT6, GP6, FTSJ1
Column: elife-70779-fig8-data2.xlsx-Raw_enrichment_results-Unnamed_2522
Caption: of the adjusted p-value of each term. See also Figure 8—source data 1 and **Figure 8—source data 2**  Enrichment results of the genes in the consensus module (colored ‘turquoise’)

Genes (45): SYT5, KLHL34, AMER1, PANX2, PNMA6F, GSK3A, TTLL12, TCEAL1, SACK1D, CRTC1, GNAL, NHSL2, PORCN, RAB40A, STRN4, ZNF74, NRSN2, FGF22, CLTCL1, SIRPA, BMP2, ZNF628, LDOC1, ZNF324B, ZNF324, KCNE2, SIM2, MBTPS2, KCNN1, RDH13, NANP, GATD3, ZNF222, PCNT, GNB1L, RAB3A, HTR2C, HUNK, ZNF223, DOP1B, DNMT3B, GCAT, L1CAM, FAM156A, TSC22D3
Column: elife-70779-fig8-data2.xlsx-Raw_enrichment_results-Unnamed_2523
Caption: of the adjusted p-value of each term. See also Figure 8—source data 1 and **Figure 8—source data 2**  Enrichment results of the genes in the consensus module (colored ‘turquoise’)

Genes (45): PDE4C, HLCS, CCDC106, RTL5, TRIB3, RAB9B, AIRE, PPP6R1, HOMER3, DNASE1L1, KLHL13, MAST3, GALR3, ZNF235, GPR173, FKRP, DENND6B, ZBTB45, PDYN, IL17RA, SMPX, PALM, ZNF223, SCARF2, NECAB3, ACSL4, CHAF1B, MAGEC3, TOP1, CHMP1B, SEPTIN5, RTL10, ZC4H2, MIS18A, EPS8L1, EBP, PTCHD1, TMX4, DOP1B, CIC, ZCCHC18, ZNF324, MPPED1, ZFP92, TPX2
Column: elife-70779-fig8-data2.xlsx-Raw_enrichment_results-Unnamed_2524
Caption: of the adjusted p-value of each term. See also Figure 8—source data 1 and **Figure 8—source data 2**  Enrichment results of the genes in the consensus module (colored ‘turquoise’)

Genes (46): PIK3R2, PAFAH1B3, URB1, EPN1, SIM2, ARHGAP35, TTC3, BRSK1, ACOT9, ZBTB45, MPPE1, MBTPS2, PLCB1, SULT4A1, PPP1R12C, CSNK2A1, GNB1L, STK35, ATP2B3, SUGP2, RTL9, WDR44, SLITRK4, ZNF233, CFAP410, TSPYL2, ARVCF, SBF1, CHAF1B, ZCCHC18, TMEM121B, KLHL22, PTPRT, SSBP4, TBC1D25, ZNF285, ZCCHC3, PWWP3B, ZC3H12B, ZNF235, ANKRD54, MISP, MAP1LC3A, XKR7, ATP6AP1, CITED1
Column: elife-70779-fig8-data2.xlsx-Raw_enrichment_results-Unnamed_2525
Caption: of the adjusted p-value of each term. See also Figure 8—source data 1 and **Figure 8—source data 2**  Enrichment results of the genes in the consensus module (colored ‘turquoise’)

Paper: PMC9005191 (part 152 of 167)
